Paper: PMC7244564 (part 3 of 3)
Source: Rummagene, which extracts columns of genes from supplementary tables. Genes are given as human symbols even where the study used another organism, and not in the table's order.

Column: 41598_2020_65584_MOESM2_ESM.xlsx-TABLE_S8-Unnamed_10
Caption: Supplementary Dataset
Genes (938): ABCA2, ABCC5, ABCG2, ABI1, ABL2, ACKR1, ACKR2, ACTA2, ACTB, ACTR2, ACTR3, ADAM8, ADAMTS1, ADAMTS13, ADGRE5, ADGRG1, ADM, AFAP1L1, AFAP1L2, AFP, AGER, AGTR1, AGTR2, AIFM1, AJUBA, AKAP12, AKR1C3, ALDH3A1, ALDH7A1, ALK, ALOX15, ALOX5, ALPL, ALPP, AMBP, AMFR, ANGPT1, ANGPTL6, ANOS1, ANXA2R, APAF1, APEX1, API5, APOM, AQP1, AQP3, AQP5, AQP8, ARF6, ARG1, ARHGAP35, ARHGDIA, ARHGEF1, ARHGEF2, ARHGEF39, ARL2BP, ARMC8, ARNT, ARRB1, ARTN, ASCL2, ATF4, ATP11A, ATP2A3, B3GAT1, B3GNT7, B3GNT8, B4GALT1, B4GALT3, BAD, BAG1, BAG3, BAK1, BAX, BAZ2A, BBC3, BCAT1, BCL2L11, BCL2L12, BCL2L2, BDKRB2, BDNF, BGN, BIRC3, BIRC7, BLACAT1, BLTP2, BMP2, BMP4, BMP5, BMP6, BMP7, BRCA1, BRMS1, BRS3, BST2, C1QBP, CA1, CA2, CA9, CALR, CAMP, CANX, CAP1, CARD10, CARD9, CASP10, CASP9, CAT, CAV1, CBLB, CBR1, CBR3, CBX7, CBX8, CCAR2, CCDC88A, CCL22, CCL5, CCN1, CCN4, CCN5, CCNA2, CCNB2, CCR1, CCR4, CCR5, CCR6, CCR7, CD151, CD200, CD24, CD34, CD4, CD40, CD47, CD55, CD63, CD74, CD82, CD9, CDCA8, CDH3, CDK8, CDKN1A, CDX2, CEACAM1, CEACAM3, CEACAM5, CEACAM6, CEBPA, CEMIP, CERS2, CFL1, CHD1L, CHI3L1, CHRNA4, CHUK, CKS1B, CLCA1, CLCA2, CLCN3, CLDN1, CLDN11, CLDN18, CLDN4, CLDN5, CLEC1B, CLEC4G, CLIC4, CNBP, CNTN1, COL18A1, COL1A1, COL3A1, COL4A6, COP1, CPEB2, CPEB4, CR1, CREB1, CREB3, CRNN, CRTC2, CRYAB, CSF1, CSNK1A1, CSPG4, CST3, CST6, CSTA, CT45A1, CTAG1B, CTHRC1, CTLA4, CTNNAL1, CTSB, CTSK, CTSS, CTSZ, CTTN, CXCL1, CXCL12, CXCL3, CXCL6, CXCR1, CXCR3, CXCR4, CXCR5, CXCR6, CXXC4, CYB5R3, CYP1A1, CYP1B1, CYP2J2, CYP3A4, DACT2, DAG1, DAPK1, DDIT3, DDR1, DEFB103B, DEPDC1B, DIABLO, DIXDC1, DKK1, DLEC1, DLL1, DLX4, DNAJB6, DNM2, DNMT3A, DNMT3B, DPEP1, DPPA2, DPYD, DPYSL3, DRG1, DUSP6, E2F1, ECE1, ECE2, ECM1, ECT2, EFEMP1, EFNB1, EGFL7, EGLN3, EHD2, EHMT2, EIF3I, EIF4B, EIF4E, EIF6, ELAVL1, EMP1, ENAH, ENG, ENO1, ENTPD1, EPB41L3, EPC1, EPHA1, EPHB4, EPO, EPOR, EPS8, ERAP1, ERAS, EREG, ESAM, ESM1, ESRP1, ETV7, EVL, EYA2, F11R, F2, F2R, F2RL1, F7, FABP1, FABP3, FADD, FAIM2, FAM3B, FAP, FAS, FASN, FBN1, FBN2, FBXO11, FBXW7, FCGRT, FGF11, FGF19, FGF2, FGF8, FGFBP1, FGFR4, FHIT, FKBP5, FLNA, FLOT1, FLOT2, FLT4, FOS, FOSB, FOSL1, FOXC1, FOXC2, FOXD3, FOXE1, FOXJ2, FOXK1, FOXO4, FOXP3, FOXQ1, FPR2, FRAT1, FSCN1, FSCN2, FST, FUS, FXYD3, G3BP1, G3BP2, G6PD, GAB2, GABRA3, GAS6, GATA6, GBP2, GCNT1, GCNT2, GDNF, GEMIN2, GGCT, GHITM, GIT1, GJA1, GJB1, GKN2, GLG1, GLI1, GLI2, GLI3, GLRX3, GNA12, GNB3, GNPTG, GPC5, GPER1, GPR4, GPX1, GPX3, GRB7, GRINA, GRM4, GRN, GSC, GSDMB, GSK3B, GSN, GSTM1, GSTM3, GSTT1, GUSB, GZMB, H2AX, HAMP, HAS1, HAX1, HDAC10, HDAC4, HDGF, HEY1, HGF, HIC1, HIP1, HK1, HLA-E, HLA-G, HMGA1, HMGA2, HMOX1, HNF1A, HNF4A, HNRNPD, HNRNPM, HOXA1, HOXA5, HOXB13, HOXB5, HOXB7, HOXC8, HOXD9, HPN, HPSE, HPSE2, HRG, HSP90AA1, HSP90AB1, HSPA4, HSPA9, HSPB2, HSPD1, HTATIP2, HTRA1, HTRA2, HTRA3, HTT, HVCN1, HYAL1, HYAL3, IBSP, ICAM1, IDO1, IFNAR2, IGF1R, IGF2BP1, IGF2BP3, IGFBP2, IGFBP4, IGFBP5, IGFBP7, IGSF8, IHH, IL11, IL1B, IL32, IL4, IL4R, IL5, ILK, ILRUN, IMP3, ING4, INPPL1, IQGAP1, IQSEC1, IRAK1, IRF7, IRX1, IRX2, ISG15, ITGA2, ITGA3, ITGA4, ITGA5, ITGA6, ITGAM, ITGAV, ITGB1, ITGB2, ITGB3, ITGB4, ITGB5, ITGB6, JAG2, KATNA1, KCNJ1, KCNMA1, KCNN4, KDM1A, KDM3A, KDM4B, KDM6B, KDR, KHDRBS1, KIF2C, KIR2DL4, KISS1, KISS1R, KIT, KL, KLF17, KLF2, KLF6, KLF8, KLK13, KLK3, KLK4, KLK6, KLK7, KLK8, KNG1, KRT17, KRT18, KRT19, KRT20, KRT5, KRT6A, KRT75, KRT8, L1CAM, LAMA5, LAMB3, LAP3, LAPTM4B, LARGE1, LAT, LCN2, LEP, LEPR, LGALS1, LGALS3, LGALS9, LGR4, LGR5, LIMK1, LIN28A, LIN28B, LLGL1, LLGL2, LOXL4, LRG1, LRP5, LRP6, LRRC26, LTB4R2, LYNX1, MAGEA3, MAGEA9, MAGEC1, MAGEC2, MAL, MAOA, MAP1LC3A, MAP1LC3B, MAP2, MARCKS, MASP2, MBD1, MCAM, MDC1, MDK, MECP2, MET, METAP2, MGAT3, MGMT, MIA, MIEN1, MLANA, MME, MMP11, MMP12, MMP17, MMP28, MMP9, MPL, MPZL1, MRTFA, MSI1, MSLN, MSN, MST1, MST1R, MTDH, MTHFR, MTSS1, MUC1, MUC16, MUC2, MUC20, MUC5AC, MUCL1, MXD1, MYC, MYCN, MZF1, NAA10, NAB2, NAT1, NBN, NCR3LG1, NDC80, NDUFB9, NEDD4L, NEDD9, NES, NET1, NEU1, NFATC1, NFATC2, NGF, NISCH, NLRP1, NLRP3, NME1-NME2, NME3, NME9, NMU, NOB1, NOD2, NOG, NOL3, NOS3, NOTCH3, NOX1, NPEPPS, NPPA, NR2E3, NRF1, NRG1, NRP1, NRP2, NT5E, NTRK1, NUAK1, NUDCD1, ODAM, ODC1, OGG1, OLR1, ONECUT1, ORAI1, ORM2, OSBPL5, OSM, P2RY2, PAG1, PAK4, PAK5, PARD6A, PARP1, PAX2, PAX5, PAX7, PBXIP1, PCDH9, PCMT1, PDCD4, PDGFRB, PDPN, PEAK1, PEBP1, PER1, PFN1, PGF, PGK1, PHB1, PIK3CG, PIN1, PIP, PIP4K2A, PITPNM3, PITX1, PITX2, PIWIL1, PIWIL2, PKD1, PLA1A, PLA2G10, PLA2G2A, PLA2G3, PLAAT3, PLAAT4, PLAGL1, PLD2, PLEC, PLOD2, PLPP5, PLS3, PLXDC1, PLXNB1, PML, PMP22, POMC, POPDC1, PPARGC1A, PPP1R13L, PPP1R9B, PPP3CA, PPT1, PRAF2, PRAME, PRDX1, PRDX2, PRDX4, PRDX6, PREP, PRKCE, PRKD2, PRL, PRMT7, PROC, PROM1, PRRX1, PRSS3, PRSS8, PSMA7, PTGER1, PTGER3, PTGES, PTGIS, PTGS1, PTK7, PTPN6, PTPRR, PTTG1, PTX3, RAB11FIP4, RAB1B, RAB22A, RAB23, RAB25, RAB27B, RAB37, RAB3D, RAB40B, RAB5A, RAC2, RAD21, RADIL, RAG2, RALA, RALBP1, RALGAPA2, RALGDS, RAN, RAPGEF3, RARB, RARG, RASAL2, RASSF1, RASSF10, RASSF2, RCN1, RELB, RETN, RETNLB, RGS16, RNH1, ROBO1, ROR1, RPL39, RPS6KA3, RPS6KB1, RRP1B, RXRA, S100A10, S100A6, S1PR1, SAA1, SAE1, SALL4, SAMD9, SATB1, SATB2, SCARA3, SCARB2, SCGB3A1, SCUBE2, SDC1, SDC2, SDC4, SDCBP, SDR9C7, SELPLG, SEMA3E, SEMA4B, SEMA4C, SEMA4D, SEMA6B, SENP3, SERBP1, SERPIND1, SERPINE2, SESN2, SETD1A, SFN, SFTPA1, SGK1, SH2B1, SHH, SIK1, SIRT1, SIX1, SKIL, SKP2, SLC16A4, SLC1A5, SLC2A1, SLC2A3, SLC39A4, SLC39A6, SLC3A2, SLC9A1, SLIT2, SLITRK3, SMAD3, SMAD6, SMURF2, SNAI1, SNCG, SOCS1, SOCS3, SOD2, SOX12, SOX17, SOX4, SOX8, SPAG9, SPARC, SPDEF, SPINT2, SPN, SPON2, SQLE, SRF, SRPK1, SRXN1, SSTR2, ST3GAL1, ST6GAL1, ST6GALNAC2, STAT5A, STAT5B, STAT6, STC2, STIM1, STK11, STX2, STYK1, SYNJ2, SYNPO2, SYTL1, TACC3, TACSTD2, TAGLN, TAP1, TBX2, TBX21, TBXAS1, TCF12, TCF3, TEK, TERT, TFF1, TFF3, TFPI2, TGFB2, TGFBI, TGIF2, THBS1, THBS2, THPO, TIMP1, TIMP2, TIMP3, TIPE2, TLR2, TM4SF1, TM4SF5, TMBIM1, TMBIM4, TMBIM6, TMEM8B, TMEM97, TMPRSS2, TMSB4X, TNFAIP1, TNFAIP3, TNFRSF10A, TNFRSF11A, TNFRSF12A, TNFRSF1B, TNFRSF25, TNFRSF4, TNFSF13, TNK2, TNS2, TNS3, TNS4, TP63, TPBG, TPD52, TRAF4, TRAP1, TRIM16, TRIM32, TRPC1, TRPM7, TSC2, TSG101, TSLP, TSPAN2, TSPAN8, TTC36, TTC9, TTF2, TWIST1, TWIST2, TXNIP, TYMP, TYRP1, UCP2, UGCG, UGT2B17, UHRF1, UIMC1, UNC45A, UPF1, UPP1, USP14, VANGL1, VASH1, VASP, VAV2, VAV3, VCAM1, VEGFB, VEGFD, VEZT, VLDLR, WASF2, WASL, WFDC2, WNT1, WNT11, WNT2B, WNT3A, WNT5A, WWP1, XAGE1B, XCR1, XIAP, YWHAE, YWHAG, YY1, ZBTB16, ZFP36, ZFX, ZHX2, ZNF148, ZNF703

Column: 41598_2020_65584_MOESM2_ESM.xlsx-TABLE_S8-Unnamed_12
Caption: Supplementary Dataset
Genes (747): A1CF, AARS1, AATF, ACIN1, ACTN4, ADD1, ADD3, AFDN, AFF4, AGO2, AHCYL2, AKAP8, AKAP8L, ALDH6A1, ALDOA, ALDOC, ALG13, ALYREF, ANKHD1, ANKRD17, ANXA11, ANXA2, ANXA7, APEH, APOBEC3B, APOBEC3C, AQR, ARF1, ASS1, ATP1A1, ATP5F1B, ATXN2, BAG4, BAZ1B, BCCIP, BCLAF1, BICC1, BMS1, BRD2, BRIX1, BTF3, BUD13, BUD23, BYSL, C4BPA, CACTIN, CACYBP, CADM1, CALD1, CAPRIN1, CASC3, CC2D1B, CCAR1, CCDC124, CCDC137, CCDC47, CCDC86, CCT3, CD44, CDC40, CDC42EP4, CDC5L, CDK11B, CDKN2A, CDV3, CELF1, CELF2, CHCHD1, CHCHD3, CHD2, CHD3, CHERP, CHGA, CHMP4B, CIRBP, CISD1, CLASP2, CLK3, CLTC, CMSS1, CNDP2, CNN1, CNN2, CNN3, CNOT9, COA6, COL14A1, COPB1, CPLX2, CPNE3, CPSF7, CRKL, CRNKL1, CSE1L, CSNK1E, CSRP1, CSTB, CSTF1, CSTF3, CTNNA1, CTNND1, CYCS, DAP3, DAZAP1, DBNL, DBT, DCAF13, DCLRE1C, DCN, DCTN2, DDX1, DDX10, DDX17, DDX19A, DDX21, DDX23, DDX24, DDX41, DDX42, DDX49, DDX5, DDX50, DDX52, DDX55, DDX60L, DEK, DHX15, DHX29, DHX30, DHX33, DHX34, DHX38, DHX8, DIAPH1, DIMT1, DKC1, DLAT, DNAJC1, DNAJC2, DROSHA, DSP, DST, DUSP11, DUSP14, DUT, DYNC1LI1, DZIP3, EBNA1BP2, EDC4, EEF1G, EIF1AX, EIF3C, EIF3D, EIF3E, EIF3J, EIF3L, EIF4A2, EIF4A3, EIF4E2, EIF4ENIF1, EIF4G2, EIF4G3, EIF5, EIF5A, EIF5B, ELAPOR1, ELAVL2, ELAVL3, ELOF1, EMG1, EPB41L2, EPRS1, ERI3, ERP29, ETF1, EWSR1, EXOSC10, EXOSC2, EXOSC9, EZR, FADS2, FAM120A, FAM133B, FASTKD3, FAU, FCF1, FDPS, FIP1L1, FKBP3, FKBP4, FLYWCH2, FMR1, FN1, FNDC3B, FTSJ3, FUBP1, FXR1, FXR2, FYTTD1, GANAB, GAS2, GDI2, GFM1, GIGYF2, GMPR2, GNL2, GNL3, GNL3L, GOLGA4, GOT2, GPR161, GRB2, GRSF1, GSPT1, GSPT2, GSTP1, GTPBP10, GTPBP4, H1-10, H1-2, H1-3, H1-4, H1-5, HDAC2, HERC5, HMGB1, HMGB3, HMGN5, HNRNPA0, HNRNPA1, HNRNPA1L2, HNRNPA2B1, HNRNPA3, HNRNPAB, HNRNPC, HNRNPCL1, HNRNPF, HNRNPK, HNRNPL, HNRNPU, HNRNPUL1, HOOK1, HSP90B1, HSPA5, HSPB1, HTATSF1, IDH1, IDH2, IFI16, IFIT2, IFIT5, ILF3, IPO5, ISG20L2, JUN, KCTD12, KDM5A, KHDRBS3, KMT2C, KNOP1, KPNB1, KRR1, KTN1, KYAT3, LAMA2, LARP1, LARP1B, LARP4, LARP7, LAS1L, LASP1, LDHA, LDHB, LIMA1, LMNA, LRPPRC, LRRC59, LSM1, LSM14B, LSM2, LSM3, LSM4, LTA4H, LUC7L3, MACF1, MAGOH, MAGOHB, MAPT, MARK2, MAT1A, MAT2A, MAZ, MBNL1, MBNL2, MBNL3, MCAT, MEPCE, METTL16, METTL8, MEX3A, MEX3B, MEX3C, MFAP1, MKI67, MKRN1, MKRN2, MKRN3, MOV10, MPHOSPH10, MRPL13, MRPL14, MRPL15, MRPL16, MRPL2, MRPL21, MRPL24, MRPL27, MRPL28, MRPL34, MRPL37, MRPL39, MRPL42, MRPL44, MRPL51, MRPL54, MRPL57, MRPL9, MRPS15, MRPS23, MRPS24, MRPS30, MRPS31, MRPS5, MRPS7, MRPS9, MRTO4, MTERF1, MTHFSD, MTIF2, MTO1, MTREX, MYH14, MYH9, MYO5A, NAA15, NAF1, NAP1L4, NAT10, NCBP1, NCOA5, NDRG1, NDRG2, NDRG4, NFX1, NGDN, NHP2, NIFK, NIP7, NKAP, NKRF, NKTR, NLRP11, NME1, NMT1, NOC2L, NOC3L, NOL10, NOL11, NOL8, NOM1, NONO, NOP14, NOP16, NOP2, NOVA1, NOVA2, NPM1, NPM3, NQO1, NSA2, NSFL1C, NSRP1, NSUN2, NUCKS1, NUCLEOLIN, NUFIP2, NUSAP1, NXF1, OASL, OGN, OLA1, OTUD4, P2RX7, PABPC1, PABPC1L, PABPC4, PAIP1, PARK7, PARN, PARP12, PATL1, PATZ1, PC, PCBP1, PCBP3, PCBP4, PCSK9, PDAP1, PDCD6IP, PDIA3, PDS5A, PEG10, PELP1, PES1, PGRMC1, PHF10, PHF6, PKM, PKN2, PLA2G1B, PNISR, PNN, PNPT1, POLR2A, POLR2B, POU5F1, PPAN, PPHLN1, PPIA, PPID, PPIG, PPIL4, PPP1CC, PRKAR2A, PRKDC, PRMT1, PRP4K, PRPF3, PRPF31, PRPF38B, PRPF40A, PRPF6, PRPF8, PRRC2C, PSIP1, PSMC1, PSMD4, PSPC1, PTBP1, PTBP2, PTBP3, PTCD2, PTDSS1, PTPN1, PUM3, PURG, PUS7, PWP2, QKI, R3HDM1, R3HDM2, RACK1, RALY, RALYL, RANBP2, RARS2, RAVER2, RBBP6, RBM10, RBM12, RBM14, RBM19, RBM20, RBM22, RBM23, RBM24, RBM25, RBM26, RBM27, RBM33, RBM4, RBM45, RBM4B, RBM5, RBM6, RBM7, RBMX2, RC3H1, RC3H2, RDX, REXO4, RIDA, RIF1, RNPS1, ROCK2, RP9, RPF1, RPF2, RPL11, RPL12, RPL13, RPL13A, RPL14, RPL15, RPL17, RPL18, RPL18A, RPL19, RPL21, RPL22, RPL24, RPL26, RPL27, RPL28, RPL29, RPL3, RPL32, RPL35A, RPL38, RPL4, RPL5, RPL7, RPL7A, RPN1, RPP25, RPP30, RPRD1B, RPRD2, RPS12, RPS14, RPS15, RPS15A, RPS18, RPS19, RPS2, RPS20, RPS24, RPS27, RPS27A, RPS27L, RPS3A, RPS4X, RPS7, RPSA, RPUSD2, RPUSD4, RRBP1, RRP1, RRP15, RRP36, RRP8, RRP9, RRS1, RSL1D1, RSL24D1, RSRC2, RTCB, RTF1, RTRAF, RWDD4, S100A16, S100A4, S100A9, SAFB, SAFB2, SAMSN1, SAP30BP, SARNP, SARS2, SART3, SBDS, SCAF11, SCAMP2, SCAMP3, SCG3, SEC23IP, SEC61A1, SEC61B, SEC62, SECISBP2, SEPTIN7, SF1, SF3A1, SF3B1, SF3B6, SLBP, SLC25A5, SLTM, SMC1A, SMNDC1, SND1, SNRNP200, SNRNP40, SNRPA, SNRPA1, SNRPC, SNRPD1, SNRPD3, SNRPG, SNTB1, SON, SPATS2, SPATS2L, SPTAN1, SPTBN1, SREK1, SRFBP1, SRP19, SRP54, SRP68, SRP72, SRPK2, SRPRB, SRRM1, SRRT, SRSF10, SRSF12, SRSF4, SRSF5, SRSF6, SRSF8, SSB, SSBP1, SSR1, SSRP1, ST13, STAU2, STIP1, STK10, STRAP, STRBP, STX18, STX7, STXBP1, SUB1, SUGP1, SUGP2, SUMO1, SUPT5H, SUPT6H, SYNE1, SYNE2, TAF15, TBCA, TBL2, TCEA1, TCERG1, TCF20, TCP1, TEFM, TES, TFB2M, THRAP3, THUMPD1, TIA1, TIAL1, TKT, TMA16, TMA7, TMED10, TMPO, TNPO1, TNS1, TOP1, TOP2A, TOP3B, TPD52L2, TPR, TPT1, TPX2, TRIM25, TRIM28, TRIP6, TRMT1, TRMT10C, TRMT6, TRNAU1AP, TRUB1, TRUB2, TSNAX, TSR1, TUT7, TWF2, TXN, U2AF1, U2AF2, U2SURP, UBA1, UBAP2, UBAP2L, UBC, UBE2I, UBE2N, UBE2O, UBQLN1, UBTF, UCHL5, UNK, USO1, USP10, USP36, UTP11, UTP15, UTP18, UTP20, UTP4, VCP, VIM, WBP11, WDR3, WDR43, WDR46, WDR6, XIRP1, XRCC5, XRCC6, XRN1, XRN2, YAP1, YBX1, YTHDC1, YTHDC2, YTHDF1, YTHDF2, YTHDF3, YWHAB, YWHAZ, ZC3H10, ZC3H11A, ZC3H13, ZC3H14, ZC3H18, ZC3H4, ZC3H7A, ZC3H7B, ZCCHC24, ZCCHC7, ZCCHC9, ZFP36L1, ZMAT3, ZNF106, ZNF207, ZNF326, ZNF622, ZNF638, ZRANB2, ZYX

Column: 41598_2020_65584_MOESM2_ESM.xlsx-TABLE_S8-Unnamed_14
Caption: Supplementary Dataset
Genes (622): ABCE1, ABCF1, ABT1, ACAA2, ACAT1, ACO1, ACO2, ADAR, ADARB1, ADARB2, ADK, AFP, AGO1, AGO3, AHNAK, AIMP1, AKAP1, AKAP17A, ALDH18A1, ALDH7A1, ALKBH5, ANK3, ANP32A, ANP32B, APEX1, API5, APOB, APOBEC3F, ARCN1, ARHGEF1, ARHGEF2, ARL6IP4, ARPC1B, ASCC3, ATP2A2, ATXN2L, BASP1, BLTP2, BOP1, BST2, BZW1, BZW2, CALR, CAND1, CANX, CARHSP1, CAST, CAT, CCAR2, CCDC43, CCDC59, CCDC9, CCT2, CCT4, CCT6A, CDK13, CEBPZ, CEP43, CFAP20, CFAP65, CFL1, CGN, CHTOP, CISD2, CKAP4, CLNS1A, CNBP, CNOT1, CNOT12, CNOT4, COPG1, CORO1A, CPEB2, CPEB3, CPEB4, CPSF4, CPSF6, CRYAB, CS, CSDE1, CSTF2, CSTF2T, CTTN, CWC15, CXXC5, DARS1, DARS2, DBI, DBR1, DCD, DDX18, DDX27, DDX28, DDX31, DDX39A, DDX39B, DDX3X, DDX43, DDX46, DDX47, DDX51, DDX54, DDX56, DDX6, DHCR7, DHX16, DHX36, DHX57, DHX9, DIDO1, DLD, DMGDH, DNAJA1, DNAJB12, DNAJC21, DNM1, DNTTIP2, DRC9, DUS3L, DUSP9, DYNC1H1, DYNC1I2, DYNC2H1, EBP, EDF1, EEF1A1, EEF2, EFTUD2, EIF1, EIF1B, EIF2AK2, EIF2D, EIF2S1, EIF2S2, EIF3A, EIF3B, EIF3G, EIF3H, EIF3I, EIF4A1, EIF4B, EIF4E, EIF4G1, EIF4H, ELAC2, ELAVL1, EML4, ENO1, ENSA, EPB41, EPPK1, EPS8L3, ERAL1, ERH, ESF1, ESRP2, EXOSC6, F11R, FAM120C, FAM32A, FAM50A, FARSA, FARSB, FASN, FASTKD1, FASTKD2, FASTKD4, FASTKD5, FBL, FBN1, FBRSL1, FEN1, FKBP1A, FKBP2, FLNA, FLNB, FNDC3A, FRG1, FSCN1, FUBP3, FUS, G3BP1, G3BP2, GAR1, GCN1, GEMIN5, GGCT, GLRX3, GNE, GOLGB1, GP2, GPATCH4, GPATCH8, GRN, GRWD1, GTF2E2, GTF2F1, GTPBP1, H1-0, H4C1, H4C12, H4C13, H4C15, H4C2, H4C4, H4C5, H4C6, H4C8, HABP4, HADH, HADHB, HARS2, HDGF, HDLBP, HEATR1, HEATR6, HELZ, HELZ2, HIBADH, HLA-A, HLTF, HMGA1, HMGB2, HMGN2, HNRNPD, HNRNPDL, HNRNPH1, HNRNPH2, HNRNPH3, HNRNPLL, HNRNPM, HNRNPR, HNRNPUL2, HOXB6, HSD17B10, HSP90AA1, HSP90AB1, HSPA1A, HSPA1B, HSPA8, HSPA9, HSPD1, HSPE1, HUWE1, IBA57, IGF2BP1, IGF2BP2, IGF2BP3, ILF2, IMMT, IMP3, IPO4, IREB2, ISY1, KHDRBS1, KHSRP, KIF1C, KPNA2, KRI1, KRT18, LARP4B, LBR, LEPR, LGALS1, LGALS3, LIN28B, LIN7C, LLPH, LMF2, LRP1, LRRC47, LSM14A, LSM6, LSM8, LUC7L, LUC7L2, LYAR, MACROH2A1, MAK16, MANF, MAP1B, MAP2, MAP4, MAPRE1, MATR3, MCRIP2, MDC1, MDH1, MDH2, MECP2, METAP2, MEX3D, MGST1, MMAA, MRM1, MRM3, MRPL1, MRPL10, MRPL11, MRPL19, MRPL20, MRPL22, MRPL3, MRPL32, MRPL4, MRPL40, MRPL41, MRPL43, MRPL45, MRPS10, MRPS11, MRPS12, MRPS14, MRPS18A, MRPS18C, MRPS21, MRPS26, MRPS28, MRPS35, MSI1, MSI2, MSN, MTCL1, MTDH, MTHFD1, MTPAP, MTRF1, MYBBP1A, MYEF2, MYO18A, NAA50, NAP1L1, NARS1, NBPF10, NCBP2, NCBP3, NDUFS6, NDUFV3, NELFE, NGRN, NMD3, NOA1, NOC4L, NOL12, NOL6, NOL7, NOLC1, NOP53, NOP56, NOP58, NOP9, NOSIP, NSF, NSUN5, NTPCR, NUDT16L1, NUDT21, NUP42, NVL, P4HB, PA2G4, PABPC4L, PABPN1, PAFAH1B3, PAICS, PARP1, PAWR, PCBP2, PCDH20, PCDHGA9, PCNP, PDCD11, PDIA2, PDIA4, PDLIM5, PEBP1, PEF1, PFN1, PHF3, PHF5A, PHGDH, PIN4, PLEC, PMS1, PNO1, POLDIP3, POLR1G, POLRMT, POP1, POP7, PPIB, PPIE, PPIF, PPP1R10, PPRC1, PRDX1, PRDX3, PRKRA, PRPF38A, PRR3, PRRC2A, PRRC2B, PSMA4, PSMB1, PSMC2, PTCD1, PTCD3, PTMA, PTPN12, PTRH1, PUF60, PUM1, PUM2, PURA, PURB, PUS1, PYM1, RAN, RAVER1, RBBP5, RBFOX2, RBM12B, RBM14-RBM4, RBM15, RBM15B, RBM28, RBM3, RBM34, RBM38, RBM39, RBM42, RBM47, RBM8A, RBMS1, RBMS2, RBMS3, RBMX, RBMXL1, RBPMS, RCC1L, RCC2, REPIN1, RIMS1, RNF10, RNH1, ROR2, RPGR, RPL10, RPL10A, RPL23, RPL23A, RPL27A, RPL30, RPL31, RPL35, RPL36, RPL36A, RPL37, RPL37A, RPL6, RPL7L1, RPL8, RPLP0, RPLP2, RPP25L, RPS10, RPS11, RPS13, RPS16, RPS17, RPS19BP1, RPS21, RPS23, RPS25, RPS26, RPS28, RPS3, RPS5, RPS6, RPS8, RPS9, RPUSD3, RRP12, RRP1B, RRP7A, RTCA, RTN4, SAMD4A, SAMD4B, SAP18, SART1, SCAF4, SCAF8, SDAD1, SEC31A, SEC63, SECISBP2L, SELENOH, SEPTIN11, SERBP1, SERPINH1, SF3A2, SF3A3, SF3B2, SF3B4, SFPQ, SHFL, SLC16A3, SLC25A11, SLC25A48, SLC3A2, SLIRP, SMG1, SNIP1, SNRNP70, SNRPB, SNRPD2, SNRPF, SNTB2, SNU13, SNW1, SORBS1, SORBS2, SPAG9, SPEN, SPOUT1, SPTBN5, SRBD1, SRP14, SRPK1, SRPRA, SRRM2, SRSF1, SRSF11, SRSF2, SRSF3, SRSF7, SRSF9, STAU1, SUCLG1, SUCO, SUMO2, SUPT16H, SUPV3L1, SURF6, SYF2, SYNCRIP, TACO1, TAGLN, TAGLN2, TARDBP, TARS1, TASOR, TBL3, TCOF1, TDRD3, TECR, TENT4B, TENT5A, TFAM, TFB1M, TFRC, TLN1, TMEM214, TMEM263, TMSB4X, TNRC6A, TNRC6B, TRA2A, TRA2B, TRAP1, TRIM56, TRIM71, TRMT10A, TRMT1L, TRMT2A, TSFM, TSLIG3A, TSLIG3B, TUFM, TXNDC5, UBE2L3, UBE2M, UBFD1, UPF1, UPF3B, URB1, URB2, USP42, UTP14A, UTP23, UTP25, UTP3, VIL1, WDR33, WDR36, WDR75, XPO5, YARS1, YARS2, YBX2, YBX3, YLPM1, YWHAE, YWHAG, ZC3H15, ZC3H8, ZC3HAV1, ZCCHC17, ZCCHC3, ZCCHC8, ZCRB1, ZFC3H1, ZFP36, ZFP36L2, ZFR, ZNF346, ZNF385A, ZNF579, ZNF598, ZNF768, ZNFX1
